Source: Rummagene, which extracts columns of genes from supplementary tables. Genes are given as human symbols even where the study used another organism, and not in the table's order.

Genes (85): ADORA1, ADORA2A, ADORA3, ADRA1A, ADRA2A, ADRA2B, ADRA2C, ADRB1, ADRB2, ADRB3, AGTR1, AHR, AR, AVPR1A, AVPR2, BDKRB1, BDKRB2, CACNA1B, CACNA1C, CCKAR, CCKBR, CHRM1, CHRM2, CHRM3, CHRNA10, CNR1, CRHR1, CRHR2, CYP1A2, CYP2C9, CYP2D6, CYP3A4, DRD1, DRD2, DRD3, DRD4, EDNRA, EDNRB, ESR1, ESR2, ESRRA, GABRA1, GHSR, GIPR, GRIN3A, HCAR2, HRH1, HRH2, HRH3, HTR1A, HTR2A, HTR2B, HTR2C, HTR3A, KCNH2, MAOA, MC3R, MC4R, MLN, NPY1R, NPY2R, NR1H3, NR1I2, NR1I3, NR3C1, NR3C2, NTSR1, OPRD1, OPRK1, OPRM1, PDE3A, PDE4D, PGR, PPARG, PTGS1, PTGS2, SCN5A, SLC29A1, SLC6A2, SLC6A3, SLC6A4, TACR1, TBXA2R, THRA, THRB
Column: es404568a_si_002.xlsx-TableS1-Protein_Code
Caption: es404568a_si_002.xlsx

Paper: PMC3951377
